Gene lists read by software from the paper's tables and supplementary files (Rummagene). Names were converted to human gene symbols, whatever the organism studied; row order is not kept.

Genes (12): G6PC1 A4GALT TPI1 GPI GPT GLUD1 FH PCK2 GAPDH MDH2 PC CS
Column: mmc2.xlsx-Reactions-Reaction_abbreviations
Caption: (Top right) Overview of glucose metabolism (see **Table S1**)  Table S1. Metabolites and reactions in the metabolic network for glucose metabolism in mice, related to Figure 1 and STAR Methods

Genes (9): A4GALT FH PC PCK2 GPT CS GPI GLUD1 MDH2
Column: mmc6.xlsx-i-Unnamed_0; mmc6.xlsx-ii-Unnamed_0; mmc6.xlsx-iii-Unnamed_0; mmc6.xlsx-iv-Unnamed_0; mmc5.xlsx-Meatbolic_flux-Unnamed_0; and 1 more
Caption: the regulators to changes in metabolic flux between the conditions (Figures 5 and S8; **Table S6**)  Table S6. Contributions of regulators to changes in metabolic flux between conditions, related to Figures 5–7

Genes (5): GPT GLUD1 CS TPI1 PC
Column: mmc5.xlsx-Independent_fluxes-Unnamed_0
Caption: mice in the fasting state and after oral glucose administration (Figures 4A and S4; **Table S5**)  Table S5. Metabolic fluxes and kinetic parameters in the glucose metabolism inferred by OMELET, related to Figures 4, 6, and 7

Paper: PMC8859528
